Paper: PMC9117253 (part 3 of 3)
Source: Rummagene, which extracts columns of genes from supplementary tables. Genes are given as human symbols even where the study used another organism, and not in the table's order.

Column: 41467_2022_30376_MOESM13_ESM.xlsx-Supplementary_Figure_8b-PG_Genes
Genes (43): UBA1, CBLB, HECTD3, NEDD4L, UBE2H, UCHL5, MDM2, MGRN1, CDC34, TRIM22, TRIM5, UBR1, TRIP12, USP5, SMURF1, BAP1, UBE2R2, TRIM25, UBE2G2, ITCH, UBE3A, ARIH1, RNF111, WWP2, UBE2V1, HUWE1, AMFR, UBE4B, UBE2E1, UBE2K, STUB1, BRCA1, UBE2T, UBA6, UBE2S, UBR5, UBE2D3, UBE2C, WWP1, UBE2N, NEDD4, UBE2V2, SMURF2

Column: 41467_2022_30376_MOESM8_ESM.xlsx-SupplementHis10UbTable-Unnamed_2
Caption: signalling, focussing on dynamics in response to UPS inhibitor treatment (Supplementary Datasets 4, 5, **6**)  Supplementary Data 6
Genes (2148): CSRP1, NPLOC4, MFN2, RECQL4, ACSL4, PARP10, ACACA, AP5Z1, RAD54L, TONSL, BBX, ACSL3, RPL9, LMCD1, PSMC5, SYNPO, ATL2, RPS17, MFF, UBN2, WDR46, ABCE1, TUBB4A, CACNA2D1, INTS4, RPL19, RFC5, APP, RAB31, RBBP4, ASPM, WDR18, NOP58, SUZ12, CSPG4, CYB5B, ACTR2, SEC22A, STAT6, SLTM, ASXL2, ZBTB20, LAS1L, DHRS2, SH3BP4, FBXL3, UBQLN1, RHOT1, ALG1, PHRF1, LIG3, PHGDH, DDX56, JAM3, CCDC50, ANAPC4, RPS5, ZFYVE1, AMFR, CENPB, ATP5F1B, DAXX, CNNM3, CACYBP, MYC, REEP6, NIFK, TTLL12, SF3A2, PHF6, CCT6A, CD320, CBLL1, UBE2G2, TJP1, RNF111, LRWD1, USP28, SPTLC2, DDOST, WDR6, CLTCL1, PKN3, SEC61B, DOCK6, CDC27, DDX39A, AHCTF1, RAI14, FAM111B, ERLIN1, ONECUT2, EPS15L1, PLD3, FEM1B, TCAF1, NUP160, GTF2IRD1, LSS, SKP2, DUSP3, PARP16, UBLCP1, SUN2, CTH, PARN, DDB2, KIF4A, PSMB3, ZBTB9, SMARCD2, SUMO1, URB1, HNRNPR, CDC5L, WWP2, RCC2, DDX51, SF3B6, TUBB6, PTPRF, SLC35A4, FBXO22, QRICH1, RNF213, EGFR, FASTKD4, ECT2, FUBP3, PPIL4, NXF1, TCOF1, RNF169, CUL3, AHNAK, FTSJ3, AP3M1, ACTR3, BAZ2A, KBTBD2, RPS2, GTF3C2, BNIP1, TERF2IP, VDAC3, CREB5, PTOV1, MKRN2, RANBP1, VIRMA, PRR11, CDC42BPA, HAT1, POLE, CCT4, PTK2, HMOX1, TRAFD1, KPNA6, COIL, APPL1, PRMT1, COMMD4, ZMYM1, CTBP2, HSPA8, XBP1, SNRNP200, PTGFRN, AP2M1, RFPL4A, UBXN2B, TCEA1, FMNL3, HSPA5, PDE12, CADM1, CLCC1, HELZ, ATF4, PPIA, KDM5A, SBNO2, NUP107, ZC3H7B, PSMD4, PRPF31, RUSF1, GART, BPNT2, CXorf38, HNRNPM, PRDX1, FKBP9, STT3B, BTBD3, ARIH1, SRRT, RFTN1, HNRNPH1, PTGIS, BCOR, ITGAV, HNRNPC, TMEM205, N4BP1, TIMM21, ELF2, SRSF6, PLEKHO1, BRIX1, NFX1, PDS5A, PCM1, CRIP2, ABCB1, ORC6, RBBP8, RAF1, NUDT11, PRPF19, TMUB2, AIMP2, STAU2, NFIC, TRIM33, SLC1A4, EIF2D, TRIM32, RAB8B, MMS19, GPR180, GNAS, RBM25, CEP55, RAP1A, YWHAZ, U2AF2, RRAS, FAF1, STAG2, PDLIM5, INTS13, CNN3, MTCH1, SCARB2, GNA13, HLA-B, RNMT, OTUD5, H2BC11, ZNF142, RTN3, SLC30A9, GEN1, AP2A2, NCOR2, TBC1D10B, HERC4, SNX8, GALNT7, PSMD14, LDHB, INTS11, CCT8, BUB1B, P4HA2, GSTK1, TAF9, STX2, TBC1D1, ETS1, CDT1, ITM2B, ADAR, SNW1, CEBPB, ZNF638, IKBKB, PNMA1, RHOT2, PSMC6, DDX39B, TIGD1, CXADR, ITGB1, LBR, SLC27A4, CHD1L, TBC1D10A, YBX3, FBXL18, HMCES, TENM2, INTS14, DHX57, SMPD4, ODF2L, SSR3, RNF214, SMC4, NOP56, HCFC1, TXNL1, ATAD1, RBM4, LRCH3, POLR2B, TOMM70, SUPT16H, NUP54, PALLD, ZBTB38, XIAP, COMT, PSAP, RAB5B, ZNF451, CIZ1, NPEPPS, NOC2L, CD276, SEC14L1, RALA, CCT7, CDK9, ESCO2, FUBP1, DPF2, RBP1, SCAMP3, SRP54, CHORDC1, ATP6AP1, RCN1, ATIC, CTNND1, ACSF3, PRPF8, NOL6, SP100, HNRNPA3, PPP1CA, ZNF292, HUWE1, VCPIP1, PRDM2, CENPQ, PSMC3, ANXA1, SF3B2, PRPF6, TRABD, AJUBA, IMMT, PES1, PHB1, ORC1, AP2A1, RPS10, ARPC1B, SHC1, GTF2H1, FANCD2, AXIN1, FBXL17, LDHA, LARP4, SLFN5, AGO3, BAG2, RPS8, RFWD3, ERCC3, NDUFB8, RACK1, PRMT5, CADM4, LPP, GPKOW, TMED7, TOP3A, ASB3, TKT, TASOR, EIF4A1, SPAG5, MCM3, CETN2, CSNK1A1, RPS13, DCAF13, SLC7A5, ARID1A, PTPN13, RAD21, TAB2, SUPV3L1, RPS24, NES, GSPT1, CLGN, NOTCH2, CENPL, CASK, COX4I1, JAK1, USP5, FKBP8, SERPINH1, MICAL2, MGA, LMAN2, NKD2, SARAF, FEN1, EIF3F, RPS6KA1, CEBPZ, KDM4B, RPL12, HLA-A, ETV6, ARID2, SLC27A1, UBTF, PLEKHA5, VGLL3, FAS, CDC16, FNDC3A, NEDD8, NAPG, RNF19A, FAP, ZBTB40, NUP133, NTM, SMC1A, GOLGA7, USP14, TOP2B, DAD1, PNN, ITCH, TUBGCP3, SF3B1, MSH6, ABHD12, USP6NL, VDAC2, BOP1, ADNP, RIMKLB, PIGS, BRAP, DNAJB5, DIS3, YIF1B, DHX9, C1orf35, TUBA1A, PRR14L, RPS4X, KHNYN, XAB2, NUCLEOLIN, HACL2, DCLRE1B, EIF4G2, SFXN1, EI24, GAP43, BACH1, TPX2, RHOB, TRIM21, PEX5, TMX3, NRP1, TSTD2, INTS8, EEF1D, TMBIM6, WASF2, WDR75, CPSF1, RPSA, SAP30BP, HADHA, ITGA5, TK1, CLIC4, TUBB4B, NEMP1, HIP1, SNAP23, RAD23B, TCEAL4, LRRC14, NEO1, ENPP4, SHPRH, THOC6, FHL1, HNRNPK, RSPRY1, USP7, TRIM49C, CD44, HERPUD1, KPNA3, GLYR1, ATAD5, POLD3, TMEM33, GTF2H2, FDFT1, HIF1A, AATF, MAGEC1, GPS1, IMPDH2, UBE4B, AFF4, RFC1, NOB1, TIMM50, KAT7, PDCD4, UNC13D, ECD, DENND5B, YEATS2, GNAI2, TUBA1B, ARF4, VAMP7, GALNT2, CFL1, TMEM43, ARL6IP5, KIF20A, TXNIP, NFXL1, HMGCR, CDC7, G3BP1, ITGA3, CUL2, VTI1A, TTC27, SND1, FBXO3, NSMCE2, MSANTD3, CRYAB, WIPI2, DNAJC11, SEPTIN9, CYB5R3, DNA2, SCP2, CORO7, UBE2Z, KHDRBS1, SRGAP2, EIF3A, SLC38A2, VPS41, PUS1, ZNF845, UBE2R2, TMEM201, BARD1, SLC25A13, SQLE, BYSL, SYNE2, NSUN5, MED24, EIF2A, PLEK2, DCAF15, DDX21, DDX52, ZNF518B, CCND1, PTPN12, DAG1, NOVA2, ERCC4, SOD2, MDN1, LRRC8E, RING1, PPP5C, TINF2, RPL13A, HSDL1, EPB41L5, SPRTN, UBAP2, RNF31, RNPS1, FGFRL1, EMD, GNAO1, MDM2, ACTB, DERL2, NUP58, MTBP, PPIL2, PIAS1, PXN, ATP5F1A, RPN2, SPTBN1, PKN2, ODF2, ODR4, ITGB5, ZEB1, GOLGB1, ADSL, ARL15, GGA3, MDH2, AMIGO2, PSMA4, IFI16, CEP78, ARMCX3, PALS1, ATP1A1, ADRM1, EFTUD2, CLN6, UBL7, USP15, COPG1, GNB2, ABCB7, ADH5, MCM5, ARMCX2, FYTTD1, POLR1E, SRP72, RFC4, FHL2, ICAM1, CSRP3, NCAPD3, DERL1, TP53BP1, DCAF12, MCM4, RNF34, FOXM1, CDC37, BHLHE40, RNF220, VPS13C, CYC1, RBM15B, RBCK1, MRPS27, SMARCE1, MTCH2, ALG11, CBX3, TBK1, ANKLE2, SUN1, NHSL3, FNDC3B, NOSIP, PRORP, SFT2D3, FKBP4, PHKA1, KARS1, EXOSC3, LAMTOR1, MTHFD1, RAD23A, NSD2, ERAP1, SSB, EHMT2, DHX36, ZBTB1, ARL14EP, CENPN, PLK1, MSN, GET4, SCAMP2, USP48, FASTKD1, CDH2, PDS5B, RTCB, TGOLN2, PYCR1, PDXDC1, MAF, ZNF512, RPL8, HSPD1, PICALM, EPRS1, GJA1, KDM5B, EXOSC7, MAN2A1, OGA, TRIM49B, ACP1, SNRPD3, GLE1, RBM7, POR, DDB1, ARMC10, PRICKLE3, OSBPL3, MYBBP1A, EXOC5, ITPRIP, USP33, DNAJC1, NUP93, SMURF1, TGFB1I1, RAPGEF6, ECPAS, MKLN1, NONO, HNRNPH2, PITPNB, PHC1, YWHAE, PGRMC2, NDUFA9, SLC2A1, FLNC, STXBP4, CMSS1, XRN1, CPSF6, VRK2, UBAP2L, RRP1B, ARVCF, TAF6, ASCC3, NOP9, DUSP11, TPM1, CHAMP1, UBR5, ABHD6, PNPLA6, UACA, ITPRID2, NOTCH3, FLYWCH1, ERGIC2, KIRREL1, SMARCC2, UBXN7, BCLAF1, U2SURP, DHX40, ANP32E, LGALS1, STOM, USP36, ITM2C, HSPB1, PHF8, RPL4, YWHAB, HECTD3, PDIA3, MOGS, CIP2A, UGGT1, DLGAP5, EIF3I, RPS14, MCM7, BAZ1B, ADD3, GPRC5A, SAE1, RAB39B, RAB13, CBS, ZDHHC5, HSP90AB1, CTR9, KIF23, SPART, SLC12A2, NAE1, DZIP3, HSPH1, MTREX, FRMD6, H3C15, MORF4L1, MTA2, KDM4A, ZNF462, CHTF18, SART1, NOLC1, DIAPH3, STXBP3, CCNB1, PVR, NAT10, NIPBL, POLA2, HNRNPF, IGF2R, CREB3, KIAA1217, EIF3K, USP3, ACTN1, ELP3, SEPTIN7, NGLY1, RSF1, PELO, BAX, NACC1, AMOTL1, PLCD3, SMARCB1, EPN1, TMEM106B, TRIM59, RPL10, RIN1, ACBD6, MYH10, TMPO, TTC4, GNA11, EPN2, H2AC20, MYADM, CARM1, USP22, H2AC6, PTCD3, DTNB, BHLHE41, ZNF554, PWP2, TMEM132A, CEP85, IQGAP3, AP2S1, ILK, SRSF3, SLC4A1AP, ILF3, RACGAP1, SMC5, BTRC, CEP63, CANX, CDC25C, RPL15, NOP14, PCNA, PGRMC1, CANT1, TBL2, RPL10A, PCBP4, PUM3, SLC39A10, AGL, NUP153, ITFG1, UBASH3B, PYGL, ZIC3, DCP1B, CENPC, PROCR, RINT1, CAPZA1, FNIP1, IKBKG, VAMP2, KIF22, USP1, AQR, PLD2, XPO5, SLC1A5, CIT, TRIM68, MPP7, PABPC4, EMC1, SCFD2, UBA1, STEAP3, ANXA6, LZTS2, CDKN1A, LEMD3, SLC7A1, GSTP1, TMEM237, PLGRKT, MORC3, THOC2, TOP2A, DIP2B, HDLBP, CBX1, ESYT1, CHMP5, TRMT2A, TTC8, MGST1, LPCAT4, ATP11A, SON, WBP2, ALDH3B1, NDC1, NUDCD2, TPI1, DHX32, CCNT2, BRAT1, TNPO3, CNOT8, ASH1L, LARS2, ABHD16A, CCNY, BUB3, MIOS, TTK, TSR1, RPL23A, NRAS, MAGEB2, ENC1, ARMC6, KIN, UBAC1, RNF114, MMP14, ATXN3, POLA1, SPTAN1, SMC2, DLG1, NCAPG2, CFAP36, ELOVL1, CAPRIN1, ELMOD2, RBMX, CDK11A, CEP135, CNP, TTF2, RAB35, TUBB, SMCHD1, ZFPL1, HNRNPLL, PLK2, CERS2, GANAB, RAB34, MLH1, TBC1D13, SMC3, PSMA5, DNAJC30, PTPN23, ZSWIM8, CEP57, ALDH18A1, CPNE3, ATAD2, ZC3H11A, RAB3B, DSG2, MAP4K4, RPL5, CDC20, PRC1, RPS20, PRDX5, GTF3C5, USP4, PSMA1, PIK3C2A, TBC1D4, SF3B3, MOSPD2, ANXA5, PARP2, BEND3, RALY, BBS7, RNF216, PRDX6, HSPA4, YARS2, NUB1, GOLT1B, H1-2, EIF3B, YIPF3, NOL11, LRR1, CDCA8, TRAF2, HAUS6, KIF2C, SEC24C, EXO1, TUFM, PPA1, OSBPL8, TBC1D24, SRP68, SLU7, RBM14, ATP6V0C, STAG1, PRKAR1A, PKP2, SHMT1, SEPTIN10, KNL1, WDTC1, MAGED2, MOV10, CHUK, KDM1A, RPS6, GEMIN4, MYG1, FADS3, CLINT1, RBM17, TRIM28, MDM4, ARAP3, TLE3, KIF18A, SEH1L, NBR1, RPL23, ACTG1, GOLGA5, CCT2, TRIM47, DDX5, MSANTD4, TOE1, MBD1, MKI67, DYNLL1, ATF6, NDUFB11, SIRPA, FARSB, ROBO1, CMTR1, KDM2A, LRCH4, CLTC, MYO6, EPM2AIP1, PRAME, DDX50, MICALL2, FABP5, STAT1, RAB12, METAP1, DTWD2, ERCC6L, STAM, CNOT9, IQGAP1, ST13, API5, UTP6, ME1, UTP4, NUP85, RAD18, BAIAP2L1, TUBB3, TRMT1, SLC35B2, H2AZ1, N4BP2, NUP43, CCAR2, JMJD1C, CIAO1, RAVER1, SMARCA5, RBM39, MTFR1L, CYP51A1, YARS1, RPL18A, PPP2R1B, ALDOA, ZMYM2, TNIP1, GRN, RRBP1, BCL2L1, SMS, RPL21, MALT1, HDAC3, KLHL25, MIS18BP1, DDX31, TRAF1, TERF2, AP1M1, EIF3M, INTS7, SCRIB, LMNB2, ZNF106, UBE2O, HBP1, ARHGEF40, CEP128, RDX, CSDE1, ARL8B, PEX3, ZNF598, SKP1, KIF2A, ZC3H18, DCLRE1A, CCDC77, RNF25, ORC3, DDX60L, KHSRP, RASA3, RAB11FIP5, SLC30A7, TRAM1, ZNF280C, PIGK, CCT5, UNC45A, SAAL1, RPS3A, HSP90B1, SLC12A4, KDM5C, PARD3, HNRNPU, OCLN, PTPRK, FTO, DTX3L, DEGS1, KDSR, TNKS, ATP13A1, ZNF652, PSMA2, U2AF1, SETX, TBCD, RAB10, EIF2S2, GHDC, SLC3A2, MED16, PSMD8, NUP188, RSBN1, UIMC1, WRNIP1, GNB1, NOC3L, CLIC1, RERE, POLE2, LRRC41, GLI2, JOSD1, BANF1, EPHA2, MYO19, PTPRG, CDK1, MAVS, SLC25A3, LARS1, NUMA1, MOCS3, PLXNA1, KRT18, FLII, TMX4, CHAF1A, HSPA9, TUBA3E, SEC61G, COPS3, NUP62, GREB1, INTS1, SFN, BUD31, MIA3, AUTS2, ZFR, FAM20B, STX10, RPL6, CEP192, UBXN1, SKIC3, HNRNPA2B1, BCAM, RPS3, DCTN4, KPNA2, DTL, SRM, RNF5, MXRA8, BLZF1, FBXW11, OARD1, ERBB2, UBE3A, SMC6, DPP3, NR3C1, TAPBP, LAMB2, APEX2, POLR2A, MYO1B, MACROH2A1, RPL17, CPD, DDX1, EXD2, KIFC1, MARF1, GET3, ZER1, UHRF2, TOR1AIP2, FADS2, THOC1, NAP1L1, DNAJA2, MAGEA11, DDX47, PCID2, DUS3L, XRCC6, FXR1, DGKD, GMPS, IK, STAM2, PLAA, MAGED1, ATP2B1, TMED9, TRRAP, EMC7, ENO1, CLCN7, CSTF3, ACTN4, INTS3, ADAM9, UFD1, VCP, ABRAXAS1, MIS18A, COPS5, EP400, SYNJ2BP, KBTBD6, GGCX, FASTKD5, PDCD2, TRIM24, SH3PXD2A, NUBP2, NCLN, ATG3, RFC2, RHOBTB3, TARS1, NT5C3A, NECTIN2, DCAF1, DERA, RANGAP1, POLR3A, PLEKHF1, RAD51C, ZYG11B, STIP1, WDR43, SPAG1, NCSTN, TAP1, USP19, SPTLC1, NASP, NECTIN1, OTUB1, MYO1D, DCAF4, NFATC3, TRIM5, HEATR1, LAMB3, GNAI3, PFN2, POLDIP3, STON1, ANLN, TUSC3, DDR2, SHCBP1, ZNF460, FBH1, PSIP1, PMS2, KLHL24, MCMBP, GADD45A, IL6ST, PPM1G, CUEDC1, LASP1, CUL1, ZFYVE16, TSG101, WDR3, CELF1, COL6A2, HSP90AA1, SDCBP, VPS16, CAVIN1, SEC22B, TIPRL, GGA2, DCAF7, TTC38, TEX10, DNAJA1, RNF14, CDK5RAP3, NELFCD, LMNB1, NINJ1, AFG2A, NDC80, XRN2, PDGFRB, ABCB10, PLOD2, USP9X, NCAPG, STX6, TIMELESS, LYN, ZC3H15, ZYX, AKAP1, EIF3H, TUBB2B, SNIP1, S100A10, MYO18A, ZNF318, ARHGEF39, PEG3, NUP210, TRIM27, SLX4IP, NFATC2IP, MELK, SNU13, HDAC2, TRIP4, TDP2, NKRF, H4C1, LPGAT1, NECTIN3, GCN1, L3MBTL3, RNH1, STT3A, ARFGAP1, ZC3H7A, FSCN1, PIAS2, SYMPK, CDC23, TENT4B, LRRC4B, FADS1, MATR3, LLGL1, YES1, SP140L, ITGA2, INCENP, ZMYM3, YBX1, POTEE, ZNFX1, TRIM14, ILKAP, KRT1, POLR1B, PGK1, NFASC, MACF1, MPST, WDHD1, HNRNPDL, ZRANB3, NAF1, ABCC1, PTPN2, LDLR, COPB2, POLD2, SUPT4H1, SNX3, USP54, H1-1, NUP35, IDI1, DDRGK1, CBX6, CTNNB1, TBC1D15, NUP37, VMP1, RABGEF1, ATP6V0D1, POLR3C, EPB41L2, CCT3, ITPR3, PKP4, ZNF770, PDIA6, NF2, CUX1, PSMA7, KPNA1, HLTF, SHMT2, ZFAND2B, CNN1, VDAC1, HNRNPH3, MED23, CYLD, RPS7, ZMYM4, FLOT2, LAYN, SMPDL3B, MAD2L2, CYFIP1, HMOX2, TLN1, DFFA, M6PR, WDR12, PCBP2, SEC16A, ANAPC7, PBK, RBM22, PLXNB2, NPM1, GPAT4, TAX1BP1, SRRM2, PAFAH1B3, FKBP5, CAPN5, INPPL1, CENPF, NUP155, PSMA6, ITSN2, KMT5A, MAGT1, CUL4B, PARP1, EFNB1, CALCOCO2, EIF2AK2, EXT2, MYL6, BIRC2, ZNF711, BABAM2, FASN, GNPAT, PRKRA, WRN, TAGLN2, SUMO3, CADM3, IPO4, KDM3A, RRAS2, SKIL, GTF3C4, IGF2BP3, ADNP2, CENPU, RPL30, GTF3C1, NSFL1C, PI4K2A, ALG9, AHCYL1, VARS1, LAMC1, WAPL, ZC3HAV1, DBNL, TRIP6, FDPS, CS, STAT3, ESYT2, EMC4, DDI2, ASNS, RPL35, SLC9D1, CYRIB, MARCHF5, MASTL, PCLAF, BRCC3, RAD54L2, RPN1, MSH2, PSMC2, CDK4, MYD88, PCDHB2, SMURF2, CDC6, NCAPH, MDC1, POLD1, LIMS1, CORO1C, BRCA2, XPC, CSNK1G1, TOR1AIP1, GTF2H4, RYBP, MARS2, SUMO2, FBXO17, TRIM13, FBRS, VAMP3, YME1L1, IGF2BP2, ZNF518A, SENP5, STX3, EPB41L3, PELP1, RPL7A, DCAF8, QSOX2, UPF1, UTP18, TGFB2, CNN2, HJURP, CMIP, ZCCHC7, H1-10, MELTF, PLIN3, RAB6B, POLR2C, WDR70, LMNA, UBE4A, RRM1, KIDINS220, RPL3, KLHL11, MYO1C, DNAJC13, TAP2, DNAAF5, CCDC85C, GNAI1, GCLM, ACLY, INTS9, KLF10, BTBD1, PARP14, SRBD1, POLI, WFS1, NCEH1, STXBP2, H3-3A, PSMC1, MAGEA4, PTPN1, OBI1, EZHIP, NOP2, CBLB, FUT8, PARP4, ERBIN, CACUL1, DRG1, DNMT1, SQSTM1, KDM3B, RXRB, NBAS, GRB10, APMAP, GTF2I, PPP1CB, MTUS1, ANKIB1, PIP5K1A, PATJ, TTYH3, XPNPEP1, SYNCRIP, EFR3A, FPGS, PODXL, LTAP1, DDX24, MCAM, FBXL6, GPC6, CAD, CACHD1, SLC25A10, PARP9, RPS23, DNAJB2, CBX5, BCCIP, NFE2L2, TMEM214, MAPKAPK3, INPP5K, CCN1, TOLLIP, MET, SPANXB1, DCBLD2, PML, PAF1, DDX43, TRIM56, PIAS3, PPP4C, FBXO11, AP1B1, AXL, GTF2B, SLC12A7, PAICS, TMEM65, MACROH2A2, TOMM34, TOM1, AIP, CUL4A, ARID5B, KPNB1, L1CAM, DHCR24, POM121C, ZNF532, SH3RF2, H1-0, PBXIP1, DNTTIP2, DNAJC7, BUB1, ASH2L, RPL14, HELLS, NME1, RLF, PGD, ATP1B3, IFIT3, CD59, CLPTM1L, FLCN, EPHX1, KBTBD4, METTL13, VTI1B, UBAP1, EZR, LOXL4, EIF3L, HGS, IFT140, GAPDH, CALML5, LPCAT1, ANKRD28, CLU, AHDC1, ACTL6A, MEN1, PPFIBP1, MCL1, EPHB4, KIF5B, EPHB2, RNGTT, RRP12, LAMP2, ZNF644, PATL1, SMARCAD1, SSR4, LDB1, GNL3, NEIL3, LEMD2, PSMC4, TNK2, NELFB, SPOP, RPLP1, TASOR2, NFE2L1, MVD, MTDH, PLD1, ZNF780B, SREBF1, GPC1, ANO6, RPLP2, AMOT, DHFR, MICALL1, JAGN1, UTP14A, NDUFS2, IST1, NUP205, LRRC42, PBRM1, ELAVL1, CBX2, TRIM25, PSMD12, VEZF1, SPECC1, SFPQ, BCAT1, RBBP6, URB2, FOXG1, CDC50A, EXOSC10, UHRF1, YWHAQ, SMARCC1, TMEM209, CDKAL1, PCDHB5, IGSF8, RREB1, RNF2, BAG6, AGPS, TRIM26, PRAF2, MINDY3, FAM111A, CD40, APLP2, HDAC1, SENP6, LSR, PTGES3, GOT2, TRIP12, GLMN, MRPS7, OSMR, TRIM43B, NEDD4L, BLM, RPL24, MVP, RNF168, PHLDB2, PSMD13, ARID1B, RIMOC1, DDX17, PCBP1, GFPT1, HSD17B4, RHOA, DLG5, USP10, PCGF6, TMUB1, EIF4G1, SETDB1, TUBA1C, PHF3, ACAD9, RIGI, RANBP2, LRRC8A, PARP12, CLIP3, NAMPT, NFKB2, SUGP2, RP2, AKAP8, ERGIC3, PKM, TM9SF4, DIMT1, CHD4, AP2B1, RNF10, LUC7L2, CCDC14, RPS16, RPP30, PIAS4, MIB1, SEC61A1, HP1BP3, POLR1A, ENDOD1, PSMD2, NCAPD2, TMEM109, OAS3, DSTN, EIF2S1, NCOA4, USP16, DDX20, UBXN2A, TP53, DDX46, CDCA2, IPO7, ANKFY1, ATL1, EPS15, FIGNL1, PRMT2IP, USP11, LRRC59, RPL27, GDI2, PDLIM7, STRAP, EMSY, EIF3D, CEP152, ARL1, RPS27A, TRIM65, DDX11, PRKCI, MCM10, MCM6, DDIT4, ZC3H14, TFRC, NUMB, RGPD5, CHTOP, INTS10, OSBPL10, CYCS, SART3, DCBLD1, DNAJB1, FAM241B, RAN, RPL7, FANCI, FAF2, ASXL1, AAR2, PLOD3, AAAS, TRPC4AP, USP37, H2AC18, RELL1, LRP6, CSRP2, CTNNA1, ADI1, AHCY, AFG3L2, RIF1, OFD1, PDCD11, FLOT1, STX12, BCORL1, PLEC, DOCK7, ZNF185, ERH, RTF2, H2AC21, FBL, CSNK1G3, PLEKHG4, OPTN, CNNM4, MT-CO2, TRIM49D1, HNRNPD, CDC45, NPC1, CCDC47, ABCC4, NUP98, TUBB8, GPAA1, PHIP, PHB2, ZC3HAV1L, XRCC5, LMAN1, HNRNPA0, LRP1, USP13, RAVER2, UTRN, ILF2, AMOTL2, DGKE, RECQL, CKAP2L, RAB1B, PSMB2, STX7, DHCR7, MSH3, SGCB, TRAF4, NCAM1, SCARB1, APOBEC3B, TOPBP1, B4GALT1, ZNHIT6, GOSR1, HLA-C, ADAM10, CCND2, UGT8, ZW10, PDCD6IP, NUP88, PUM1, MRC2, PACSIN3, VCL, ECE1, ATP2B4, ANKHD1, PRIM2, P4HA1, AARS1, SELENOS, KRI1, STUB1, DKC1, UBXN6, TNS3, ZNF384, TARDBP, TUBA4A, AARSD1, GLO1, MFN1, RNF20, SNRPD2, TEX264, TNPO1, LIMD1, IGF1R, ATP6V1A, CD47, HNRNPAB, NSUN2, RRP1, NCKAP1, SREBF2, IMPACT, RSL1D1, AFDN, TTC21B, EDC4, GNL3L, CDK12, SUGT1, MAP3K1, CHMP4B, SIRT1, MYOF, LNX2, ATP2C1, SLC39A14, PDZD8, XPOT, GOSR2, SLX4, SPATS2L, MEAK7, FBXO30, DNAJB6, HAUS5, TBCE, AKAP10, EIF4A3, PAM, MTX1, SPCS1, ELAC2, SLC5A6, MYH9, PPID, SMARCA1, GNG12, KLHL7, EIF5, PPP2R1A, TOPORS, SSRP1, IFIT5, GDPD1, CDC42SE2, RAP2B, C6orf89, CEP131, TENM3, RPA1, EXOC2, TPR, ANAPC1, PTK7, BRCA1, ARHGEF2, TMEM258, ARIH2, CYP20A1, ATXN10, RIPK1, ANAPC5, RMND1, TCP1, CYFIP2, RBM12B, EEF2, RFX1, CD151, ALMS1, RPS12, PHLDB1, SEL1L, MBNL1, SIPA1L1, DST, NLN, UCHL5, CSNK2A2, FBN2, CASP2, VIM, ABCD3, PRIM1, SMAD2
